Source: Rummagene, which extracts columns of genes from supplementary tables. Genes are given as human symbols even where the study used another organism, and not in the table's order.

Genes (65): ADARB2, BCL11A, CACNA2D1, CADPS, CALB2, CCK, CELF4, CHGB, CLSTN2, CNR1, CNTNAP2, DISP2, DLX1, DYNC1I1, ELAVL2, ERBB4, GABBR2, GABRB2, GAD1, GAD2, GAP43, GDA, GPR83, GRIN2A, GRIN2B, INA, KCNC2, KCNQ5, KIT, MAL2, MYT1L, NDRG4, NELL1, NELL2, NPY, NRIP3, NRXN3, NYAP2, PCSK2, PENK, PGM2L1, RAB3B, RAB3C, RBFOX1, RELN, ROBO2, RTN1, SLC12A5, SLC2A13, SLC7A14, SPHKAP, SRRM4, ST8SIA3, STMN2, SULT4A1, SV2B, SYNGR3, SYNPR, SYT1, SYT13, UCHL1, VSNL1, VSTM2A, ZMAT4, ZNF804A
Column: 13059_2025_3670_MOESM2_ESM.xlsx-Table_S1-Mc_Kenzie_neuronal_markers

Genes (47): ADRA2A, BCL11A, BHLHE22, CELF4, CITED2, CLMP, CPE, CSRP2, CXCR4, DLX1, DLX2, DLX5, DLX6, GAD1, GAD2, GAP43, GPM6A, ID2, INA, JPT1, LIMCH1, MAFB, MEIS2, NELL2, NEUROD2, NEUROD6, NRN1, NTM, NXPH1, PDZRN3, PFN2, PLK2, PPP2R2B, RBFOX1, RND3, RUNX1T1, SATB2, SOX11, SOX4, SP9, STMN2, SYT1, TMOD1, TUBA1A, TUBB2A, TUBB2B, UCHL1
Column: 13059_2025_3670_MOESM2_ESM.xlsx-Table_S1-Couturier_neuronal_markers

Paper: PMC12225510
